Paper: PMC8762282
Source: Rummagene, which extracts columns of genes from supplementary tables. Genes are given as human symbols even where the study used another organism, and not in the table's order.

Column: Table7.XLSX-FPKM-Gene_Name
Caption: Click here for additional data file
Genes (1197): A2M, A2ML1, A4GALT, AASS, ABCC9, ABCD2, ABCG1, ABHD10, ABI3BP, ABTB3, ACE2, ACO2, ACOT9, ACP6, ACR, ACRBP, ACSS3, ACTR6, ADA2, ADAMTS1, ADAMTS20, ADAMTS5, ADCK2, ADGRG2, ADGRG7, ADIPOR2, ADPRH, ADSL, AEBP2, AGBL3, AGK, AGPAT3, AHCYL2, AICDA, AKR1B1, AKR1B10, AKR1D1, ALCAM, ALDH1L2, ALG10, ALG12, ALX1, AMDHD1, AMIGO2, AMN1, ANKRD16, ANKRD26, ANKRD54, ANKS1B, ANO2, ANO4, ANO6, APAF1, APOLD1, APOO, APP, APPL2, ARFGAP3, ARHGAP8, ARHGDIB, ARHGEF19, ARID2, ARL1, ARL13B, ARL6, ARMC10, ARSA, ART4, ARX, ASB11, ASB13, ASB15, ASCL1, ASCL4, ASZ1, ATF4, ATF7IP, ATG3, ATN1, ATP1A1, ATP1B1, ATP23, ATP2B1, ATP5F1C, ATP5PF, ATP6AP1, ATP6AP2, ATP6V0A4, ATP6V1A, ATP6V1E1, ATXN10, ATXN7L1, AVPR1A, AVPR2, B3GALT5, B4GALNT3, B4GALT3, B4GALT4, BACE2, BACH1, BAIAP2L2, BBS10, BBX, BCAP29, BCAT1, BCL2L13, BCL2L14, BCL9, BCOR, BEND2, BEND7, BEST3, BHLHE41, BICD1, BID, BIK, BLTP3B, BLZF1, BMAL2, BMX, BOC, BORCS5, BPGM, BRAF, BRD1, BRWD1, BTG1, BTLA, C1QTNF6, C1R, C1S, C2CD2, C2CD5, C3AR1, CACNA1C, CACNA1I, CACNA2D1, CACNA2D4, CACNG2, CADM2, CADPS2, CALD1, CALML3, CAMK1D, CAND1, CAPRIN2, CAPS2, CAPZA2, CAPZA3, CARD10, CASK, CASP2, CASQ2, CASR, CAV1, CAV2, CBLB, CBLL1, CBR1, CBS, CBX6, CBX7, CBY1, CCDC107, CCDC134, CCDC146, CCDC181, CCDC191, CCDC3, CCDC59, CCDC71L, CCDC77, CCDC80, CCDC91, CCND2, CCT2, CCT8, CD101, CD163, CD2, CD200, CD200R1, CD200R1L, CD247, CD36, CD4, CD47, CD80, CD86, CD9, CDC123, CDC42EP1, CDCA3, CDHR3, CDK17, CDKL5, CDKN1B, CDPF1, CECR2, CELF2, CELSR1, CENPM, CEP290, CEP41, CEP83, CEP97, CERK, CFAP44, CFAP91, CFTR, CGGBP1, CHADL, CHAF1B, CHCHD3, CHD1L, CHD4, CHMP2B, CHODL, CHPT1, CHRM2, CHST11, CIMIP4, CIP2A, CKAP4, CLCN1, CLDN14, CLDN17, CLDN8, CLDND1, CLIC6, CLSTN3, CLTRN, CMAS, CMSS1, CNKSR2, CNOT2, CNOT4, CNP, CNTN1, COG5, COL8A1, COPG2, COPS7A, COX17, CPA1, CPA2, CPA5, CPED1, CPM, CPNE8, CPOX, CPSF6, CRADD, CREB3L2, CREBL2, CREG1, CRELD2, CRY1, CRYAA, CRYBG3, CRYZL1, CSDC2, CSF2RB, CSNK1E, CSRP2, CSTA, CSTB, CTC1, CTPS2, CTTNBP2, CXADR, CYB5R3, CYBB, CYP2D6, CYTH4, CYYR1, DBX2, DCAF6, DCBLD2, DCLRE1C, DCN, DCP1B, DDX11, DDX17, DDX3X, DDX47, DENND11, DENND2A, DENND5B, DENND6B, DERA, DESI1, DGKI, DHTKD1, DLD, DMC1, DMD, DMTF1, DNAI7, DNAJB9, DNAJC2, DNAJC28, DNAL4, DNM1L, DOCK4, DONSON, DPT, DRAM1, DRD3, DSCAM, DUS4L, DUSP12, DUSP16, DUSP6, DYNLT3, DYRK1A, DYRK2, E2F7, ECHDC3, EEA1, EFCAB10, EFCAB6, EFHC2, EIF1AY, EIF2S3B, EIF3D, EIF3L, ELAPOR2, ELFN2, ELK3, EMP1, ENO2, EP300, EPHA1, EPHA3, EPHA6, EPHB6, EPS8, EPYC, ERC1, ERG, ERGIC2, ERP27, ETFBKMT, ETFRF1, ETNK1, ETS2, ETV6, EVA1C, EXOC4, F5, FAABTP, FAM107B, FAM131B, FAM162A, FAM180A, FAM185A, FAM234B, FAM3B, FAM3C, FAR2, FBH1, FBLN1, FBXL13, FBXL14, FBXO40, FBXO7, FEZF1, FGD4, FGD6, FGF23, FGF6, FGFR1OP2, FGL2, FILIP1L, FKBP4, FOXJ2, FOXM1, FOXP2, FOXRED2, FRS2, FSTL1, FUNDC1, GABARAPL1, GABPA, GABRR3, GALR3, GAP43, GAPDH, GART, GAS2L3, GATA3, GBE1, GCC1, GDAP2, GDI2, GET1, GJA5, GJA8, GK, GLIPR1, GLT8D2, GNAI1, GNAT3, GNPTAB, GNS, GOLGB1, GOLT1B, GPA33, GPHRB, GPR15, GPR156, GPR161, GPR162, GPR22, GPR34, GPR37, GPR82, GPR85, GPRC5A, GRAMD1C, GRAMD4, GRAP2, GRIK1, GRIN2B, GRIP1, GRM3, GRM8, GRPR, GSAP, GSG1, GSK3B, GSTK1, GTF2E1, GTPBP1, GTPBP8, GTSE1, GUCA1C, GUCY2C, GXYLT1, GYS2, H1-0, H2AJ, H2BC17, H3C1, H3C10, H4C1, H4C15, H4C4, HAL, HAO2, HBP1, HCFC2, HCLS1, HDAC10, HDHD5, HEBP1, HELB, HEMK2, HGD, HGF, HHLA2, HIPK2, HJURP, HLCS, HMGA2, HMGN1, HMGXB4, HMOX1, HSD3B2, HSF2BP, HSP90B1, HSPA12B, HSPA13, HSPA14, HTR1F, HUNK, IAPP, ICOSLG, IFFO1, IFNAR1, IFNAR2, IFNG, IFNGR2, IFRD1, IFT27, IFT56, IFT57, IGF1, IGSF11, IGSF3, IGSF5, IKBIP, IL15RA, IL17RA, IL17REL, IL1RAPL1, IL22, IL2RA, IL2RB, ILDR1, ILDR2, IMMP2L, IMPG2, ING3, ING4, INTS13, IPO8, IQSEC3, IQUB, IRAK4, IRF5, ISX, ITFG2, ITIH2, ITIH5, ITPR2, ITSN1, JAM2, JOSD1, KCNA1, KCNA5, KCNA6, KCNC2, KCND2, KCNE2, KCNJ15, KCNJ4, KCNJ6, KCNJ8, KCNMB4, KCTD17, KDELR3, KDM5A, KDM6A, KDM7A, KEL, KERA, KIAA0930, KIAA1549, KIF21A, KIN, KITLG, KLHDC10, KLHL15, KLHL34, KLHL42, KMT2E, KPNA1, KRAS, KRR1, L3MBTL2, LAG3, LAMB1, LAMB4, LANCL3, LARGE1, LCA5L, LDHB, LEMD3, LGALS1, LGALS2, LGR5, LIN7A, LIPI, LLPH, LMF2, LMO3, LMOD2, LNP1, LPAR5, LPCAT3, LRGUK, LRIG3, LRP6, LRRC10, LRRC17, LRRC23, LRRC58, LRRIQ1, LRRK2, LRRN3, LRTM2, LSAMP, LSM8, LSMEM1, LTA4H, LTN1, LUC7L2, LUM, LYZ, M6PR, MAB21L3, MAEL, MAFF, MAGI2, MAN1A2, MANSC1, MANSC4, MAOA, MAOB, MAP3K15, MAP3K7CL, MAP7D2, MAPK11, MAPK12, MB, MBTPS2, MCAT, MCM10, MCM5, MDFIC, MDM2, MED14, MED21, MEIG1, MEST, MET, METAP2, METTL16, METTL25, MFAP5, MFNG, MGAT3, MGAT4C, MGP, MGST1, MICAL3, MICALL1, MID1IP1, MIEF1, MIOX, MIS18A, MIX23, MKLN1, MKRN1, MLC1, MLF2, MON2, MORC3, MOV10L1, MPC2, MPPED1, MPST, MPZL1, MRAP, MROH2A, MRPL39, MRPL51, MRPS33, MRPS35, MRPS6, MRTFA, MSRB3, MTERF2, MTPN, MX1, MYBPC1, MYF5, MYF6, MYH15, MYH9, MYRFL, NAA50, NAGA, NAMPT, NANOG, NAP1L1, NAPEPLD, NAV3, NCAM2, NCAPD2, NCAPH2, NCF4, NDP, NDUFA12, NDUFA5, NDUFA6, NDUFB2, NDUFB4, NDUFV3, NECAP1, NECTIN3, NEDD1, NELL2, NET1, NFAM1, NFKBIZ, NFYB, NHLH2, NHS, NINJ2, NIT2, NME6, NME7, NOBOX, NOP2, NR0B1, NR1H4, NR2C1, NRCAM, NRF1, NSUN3, NT5DC3, NTF3, NTN4, NTS, NUAK1, NUDT4, NUDT5, NUP107, NUP205, NUP37, NUP50, NXPE3, NYX, OLIG2, ONECUT3, OPTN, OR9Q1, ORC5, OSBPL8, OTC, OTOGL, P3H3, PACSIN2, PAH, PANX2, PARP11, PARP12, PARPBP, PARVB, PARVG, PAWR, PAX4, PAXBP1, PCLO, PCNP, PCP4, PCYT1B, PDE3A, PDE6H, PDE9A, PDGFB, PDHA1, PDK3, PDXK, PDXP, PDZK1, PDZRN4, PEX26, PEX5, PFKFB3, PHB2, PHC1, PHETA2, PHEX, PHF21B, PHF5A, PHKA2, PHLDA1, PHLDB2, PHTF2, PHYH, PIANP, PICK1, PIGA, PIGP, PIK3C2G, PIK3CG, PIM3, PKDREJ, PKNOX1, PKP2, PLA1A, PLA2G6, PLBD1, PLCXD2, PLCZ1, PLEKHA5, PLEKHG7, PLXNA4, PLXNB2, PLXNC1, PMCH, PMM1, PMPCB, PNPLA3, PNPLA8, POC1B, PODXL, POGLUT1, POLA1, POLDIP3, POLQ, POLR2F, POLR3B, POLR3H, POPDC2, POT1, POU1F1, POU2F1, PPARA, PPEF1, PPFIA2, PPFIBP1, PPHLN1, PPM1H, PPP1R12A, PPP1R3A, PPP6R2, PRDM15, PRDM4, PRDX4, PRICKLE1, PRKAR2B, PRKCQ, PRMT8, PROS1, PROSER2, PRR5, PRRG1, PRSS2, PSMC2, PSMG1, PTCHD1, PTGFRN, PTHLH, PTMS, PTN, PTPN12, PTPN6, PTPRB, PTPRO, PTPRQ, PTPRR, PTPRZ1, PUS7, PUS7L, PVALB, PWP1, PWP2, PYROXD1, QTRT2, RAB19, RAB21, RABL2B, RABL3, RAC2, RAD51AP1, RAD52, RAI2, RANGAP1, RASD2, RASSF3, RASSF8, RASSF9, RBBP7, RBFOX2, RBM11, RBM17, RBP5, RBX1, RCAN1, RCSD1, RECQL, RELN, REPS2, RERG, RERGL, RESF1, RFX4, RHNO1, RIBC2, RIC8B, RIMKLB, RINT1, RIOX2, RIPK4, RIPPLY3, ROBO1, ROBO2, RPAP3, RPGR, RPL18A, RPL24, RPL3, RPL8, RPS16, RPS19BP1, RPS6KA3, RRP1B, RRP7A, RS1, RSBN1L, RSPH1, RTCB, RUNX1, RWDD2B, RXYLT1, SACK1F, SAMM50, SAMSN1, SAT1, SAXO6, SBF1, SCAF11, SCAF4, SCML2, SCNN1A, SCO2, SCUBE1, SCYL2, SEC61A2, SELENOO, SEMA3A, SEMA3C, SEMA3D, SEMA3E, SENP7, SEPHS1, SERHL2, SETD4, SFMBT2, SFT2D2, SGSM3, SH2D1B, SH3BGR, SH3BP1, SH3KBP1, SHANK3, SHISA8, SHISAL1, SIDT1, SIK1, SIM2, SINHCAF, SLC13A1, SLC13A4, SLC15A5, SLC16A7, SLC16A8, SLC17A8, SLC19A2, SLC22A15, SLC25A17, SLC25A3, SLC26A3, SLC26A4, SLC26A5, SLC2A13, SLC2A3, SLC35A5, SLC35B4, SLC35E3, SLC37A1, SLC37A3, SLC38A1, SLC38A2, SLC38A4, SLC41A2, SLC5A8, SLC6A12, SLC6A13, SLC6A15, SLCO1A2, SLCO1B1, SLCO1C1, SMC1B, SMDT1, SMIM11, SMKR1, SMO, SMPX, SMS, SNAPC3, SNRPF, SNU13, SOCS2, SOD1, SON, SOX10, SOX5, SPAG17, SPAM1, SPIC, SPICE1, SPX, SREBF2, SRGAP1, SRPK2, SRPX, SSBP1, SSPN, SSTR3, ST13, ST3GAL6, ST7, ST8SIA1, STAB2, STK38L, STRA8, STRAP, STRIP2, STX19, STXBP5L, STYK1, SULT4A1, SUN2, SUV39H2, SVOPL, SYAP1, SYCE3, SYCP3, SYN3, SYNGR1, SYNJ1, SYPL1, SYT1, SYT10, SYTL5, TAB1, TAB3, TAF13, TAF3, TAFA2, TAFA5, TAGLN3, TAPBPL, TASOR2, TBC1D15, TBC1D22A, TBC1D23, TBC1D30, TBK1, TBX15, TBX19, TBXAS1, TCF20, TCHH, TCP11L2, TDG, TEAD4, TEF, TENT5C, TES, TFEC, TFF2, TFG, THAP5, TIAM1, TIMMDC1, TIMP3, TIPRL, TM7SF3, TMBIM4, TMCC3, TMEM117, TMEM121B, TMEM139, TMEM140, TMEM168, TMEM178B, TMEM184B, TMEM209, TMEM213, TMEM243, TMEM39A, TMEM45A, TMEM47, TMEM50B, TMEM52B, TMEM60, TMPO, TMPRSS15, TMPRSS2, TMPRSS3, TMPRSS6, TMPRSS7, TMTC1, TMTC2, TMTC3, TNFRSF13C, TNFRSF1A, TNPO3, TNRC6B, TOB2, TOM1, TOMM22, TOMM70, TPH2, TPI1, TPRKB, TRABD, TRAPPC10, TRAT1, TRHDE, TRIM24, TRIM45, TRIOBP, TRMT10C, TRMU, TRPV6, TSPAN12, TSPAN19, TSPAN7, TSPAN8, TSPAN9, TSPO, TST, TTC3, TTC38, TTF2, TTLL1, TTLL12, TUBAL3, TUBGCP6, TULP3, TWF1, TXLNG, TXN2, TXNL4B, TXNRD1, U2AF1, UBASH3A, UBE2H, UBE2N, UBN2, UCN3, UMODL1, UPF2, UPK1B, UPK3A, URB1, USF3, USP15, USP16, USP18, USP25, USP44, USP5, USP6NL, USP9X, UTP20, VAMP1, VANGL1, VEGFD, VEZT, VGLL3, VPS26C, VWF, WARS2, WASHC1, WASHC3, WASHC4, WASL, WBP11, WBP2NL, WDR3, WDR4, WDR91, WEE2, WIF1, WNK1, WNT16, WNT2, WNT5B, WNT7B, XCL1, XK, XPNPEP3, XPOT, XRCC6, YAF2, YARS2, YBX3, YEATS4, ZBED4, ZBTB11, ZBTB21, ZC3H7B, ZC3HAV1, ZC3HAV1L, ZC3HC1, ZCRB1, ZDHHC17, ZDHHC23, ZFC3H1, ZFP92, ZFX, ZNF277, ZNF384, ZNF502, ZNF800, ZPLD1, ZRSR2, ZYX

Column: Table4.XLSX-ph_SEGs_closeness_centrality-id
Caption: Click here for additional data file
Genes (350): ABCC1, ABL1, ABLIM1, ACSL3, ACSL4, ACTA2, ACTR3, ADAMTS7, ADCY9, ADGRA1, AFF1, AGFG1, AGK, AHNAK2, AKAP1, AKIRIN2, AMOTL2, ANKRD46, ANO3, AP1S3, AP2M1, APLP2, AR, ARFGAP3, ARHGAP12, ARHGAP28, ARHGAP40, ARHGAP8, ARHGEF26, ARHGEF3, ARID1A, ARID5B, ARRDC3, ASCC2, ATF4, ATP1A1, ATP6AP2, ATRN, BCAR1, BCL2L1, BCL9L, BHLHE40, BICC1, BICD2, BIRC2, BLVRA, BMPR2, BORCS5, BRAF, BTG2, CAP1, CAPN14, CARMIL1, CAV1, CAVIN1, CBFB, CBX6, CBY1, CCDC50, CCN2, CCN4, CCNI, CD47, CD99, CDK17, CDPF1, CEBPD, CEP170B, CEP43, CHCHD6, CHD2, CHD6, CISH, CNBP, COL14A1, COL21A1, COL4A3, COL4A6, CREB3L2, CREG2, CTBP2, CUX1, CYP24A1, CYRIB, DAP, DCBLD2, DDI2, DEPTOR, DERA, DHX35, DIO3, DSE, DSP, DUSP1, DUSP10, EDA2R, EDN1, EDN2, EED, EEIG1, ELAC2, ELAPOR2, ELL, EMX2, ERGIC1, EXD3, FAAP100, FAF2, FAM222B, FAM78A, FBXO7, FGFRL1, FGGY, FLNB, FN1, FNDC3B, FOS, FOXL2, FOXP1, FSHR, FTL, FZD6, G3BP2, GADD45A, GAS7, GATA4, GATA6, GEM, GRAMD1B, GRB14, HDAC3, HECW2, HIVEP1, HOOK1, HSD3B2, IBA57, IFNGR2, IGF1R, IGF2R, IGFBP5, IL13RA1, IRF2BP2, IRS1, ITCH, ITGA11, JAM3, JMJD7, KANK3, KATNB1, KATNBL1, KCNE4, KCNQ1, KDM6A, KIAA1217, KLF15, KLF6, KSR1, LCLAT1, LGMN, LIF, LMCD1, LPIN1, LPL, LRRC8C, MAML2, MAMLD1, MAP3K5, MAP4, MARK1, MDM2, ME1, METRNL, MGLL, MLXIP, MOB2, MOV10, MREG, MRM2, MRPL17, MRPL33, MRTFA, MXRA7, MYLK3, MYO1C, NABP1, NACC2, NCEH1, NDUFAF5, NDUFAF6, NEDD9, NELL2, NIBAN1, NOG, NR1H3, NRSN1, NTMT1, NUAK1, NUBPL, NXT2, ODC1, OPHN1, OSBPL8, OTUD7B, PASD1, PAWR, PCYOX1L, PDE1A, PDE8A, PDLIM1, PDXK, PEX14, PFDN1, PFN2, PGS1, PHLDA1, PHLDB2, PITPNM2, PLA2G4A, PLCE1, PLCXD2, PLEKHO2, PLS3, PLXNA1, PMEPA1, POU2F1, PPFIBP1, PPIF, PPP1CB, PRKAG2, PRKCD, PSAP, PTBP1, PTPN1, PTPN23, PXN, RAB1A, RAB2A, RAB7A, RASAL2, RASSF3, RBPJ, RELL1, RERE, RFLNA, RFX2, RGS3, RMI2, RNF216, RNF34, RPLP1, RPS6KB1, RXRA, SASH1, SBNO2, SCD, SCFD2, SCHIP1, SDC1, SEMA3C, SEMA4G, SERINC3, SERPINF2, SERTAD2, SETD7, SF3B1, SGMS1, SGSM3, SH3BGRL, SH3BP4, SH3PXD2B, SIK3, SIPA1L1, SLC15A1, SLC16A10, SLC25A1, SLC25A22, SLC38A2, SLC43A2, SLC5A11, SMAD3, SMAD5, SMOC2, SMURF1, SMYD2, SNAI1, SOCS1, SOS2, SPARC, SPECC1, SPECC1L, SPSB1, SPTBN1, SRC, SSH2, ST3GAL4, ST3GAL5, STAG3, STARD13, STC1, STK17B, STON1, STX16, SUFU, SUGT1, SUPT3H, SWAP70, SYNJ2, SYNM, SZT2, TAB1, TADA2A, TATDN1, TBC1D14, TIPARP, TM7SF3, TMEM170B, TNIK, TNS1, TOB1, TPM4, TRIB1, TRIM2, TRMT5, TSC22D1, TSC22D3, TSHZ2, TSHZ3, TSPAN13, TSPAN18, TSPAN9, TTR, TTYH3, TULP3, UBAC1, UBAC2, UBP1, VCL, VGLL4, WASF2, WDR11, WSB1, WT1, WWOX, YWHAG, ZC3HAV1, ZFP36L1, ZMYND11, ZNF516, ZNF706, ZW10

Column: Table4.XLSX-po_SEGs_closeness_centrality-id
Caption: Click here for additional data file
Genes (368): ABHD10, ABHD2, ABHD6, ABLIM1, ACSBG2, ACSL3, ACSL4, ADAMTS2, ADCY9, ADIPOR2, AGK, AKR1D1, ALAS1, ALG14, ANGEL1, ANGPTL4, ANKLE2, APLP2, AR, ARHGAP28, ARHGAP40, ARHGEF26, ARHGEF3, ARID1A, ARL11, ARL8B, ARMC9, ARRDC3, ASCC2, ATOSA, ATP1A1, ATRN, ATXN7L1, BBS10, BCAR1, BCL2L1, BCL9L, BCOR, BICD2, BIRC2, BLVRA, BMPR1B, BORCS5, BRWD3, CACNA1H, CAMSAP1, CANX, CAP1, CAPN5, CARMIL1, CAV1, CBFB, CCBE1, CCDC50, CCN2, CCN4, CCNI, CCNK, CEBPD, CEP170B, CHD2, CHD6, CHIA, CIRBP, CISH, CITED2, CLK3, CMKLR2, CNTNAP2, COL4A4, COL4A6, COLEC12, COTL1, COX10, CREB3L2, CSRP1, CUX1, CXXC5, CYP24A1, CYRIB, DCAF4, DCBLD2, DDI2, DEPTOR, DHRS3, DHX35, DIO3, DNLZ, DOT1L, DPY19L4, DRC7, DSP, DST, DUSP1, DUSP10, EDA2R, EDN1, EDN2, EGFL7, EHMT1, EIF1AY, EIF2S2, ELAPOR2, ELP6, EML1, EVL, EXD3, FAAH2, FABP6, FAM110C, FAM13A, FAM76A, FAM78A, FBXL20, FBXO7, FDX2, FKBP5, FLNB, FMNL2, FN1, FNDC3A, FNDC3B, FOXL2, FOXN3, FOXP1, FSCN1, FSHR, FZD6, GADD45A, GAS7, GATA4, GATA6, GEM, GLIS1, GRAMD1B, GRB14, GSK3B, HABP4, HIVEP1, HOOK1, HORMAD2, HSD3B2, IBA57, IGF1R, IGF2R, IGFBP5, IL13RA1, INF2, INTS11, IRF2BP2, IRS1, ITCH, JAM3, KCNE4, KCNG4, KCNQ1, KCTD20, KDM4A, KDM6A, KIAA0040, KIAA1210, KIAA1217, KLF15, KLF6, KNDC1, LBH, LGMN, LMCD1, LPIN1, LRRC8D, LRRN4, MAML2, MAP3K5, MAP4, MAP4K4, MAPKAPK2, MDM2, ME1, MEAK7, MED9, METRNL, MGLL, MIEF1, MINDY4, MOV10, MREG, MRPL33, MRPS6, MTA3, MTHFD1, MTMR2, MTPAP, MTSS1, MXRA7, MYBBP1A, MYC, MYOCD, NABP1, NACC2, NCEH1, NCKIPSD, NDUFAF5, NDUFAF6, NEDD9, NELL2, NET1, NOG, NOP58, NPLOC4, NR5A2, NRSN1, NUAK1, NXT2, OAF, OSBPL8, P4HA2, PARD3, PASD1, PCYOX1L, PDE1A, PDE4D, PDE8A, PDLIM3, PDP1, PDXK, PEPD, PFDN1, PFN2, PGS1, PHLDA1, PHLDB2, PHLPP1, PIK3C2A, PIM3, PIP5K1C, PITPNM2, PLA2G4A, PLCXD2, PLS3, PLXNA1, PMEPA1, PPARA, PPFIBP1, PPP1R16B, PRKAG2, PRKAR2A, PRKCD, PRMT3, PROCR, PSAP, PSD, PSMD6, PTBP1, PTGS2, PTP4A2, PTPN1, PTPN23, PXN, RAB11FIP4, RAB1A, RAB2A, RAB9A, RAI2, RANBP9, RASSF3, RBBP8, RBPJ, RCOR1, RDH12, REL, RERE, RERG, RFLNA, RFTN2, RGS3, RNF34, RPN1, RPS6KB1, RTF1, RUNX2, RXRA, SASH1, SCD, SDC1, SEC14L1, SEMA4G, SENP2, SERPINF1, SERTAD2, SETD7, SH3BP4, SH3PXD2B, SIK3, SKI, SLC15A1, SLC22A23, SLC25A1, SLC25A22, SLC25A33, SLC2A12, SLC38A2, SLC43A2, SLC6A4, SLC7A6, SLCO3A1, SMAD3, SMAD5, SMIM11, SMURF1, SMYD2, SOCS1, SOS2, SPARC, SPECC1, SPEN, SPG7, SPSB1, SRP14, STAG3, STAMBPL1, STC1, STX16, SUFU, SULF1, SWAP70, SYNJ2, SYT1, SYT17, SZT2, TAB1, TASP1, TBC1D15, TBX3, TIMP3, TNIP1, TNIP2, TNRC18, TNS4, TOM1L2, TOP1, TRANK1, TRIM24, TRIM32, TSHZ2, TSHZ3, TSPAN13, TTYH3, UBP1, UNC5C, USP25, VEGFA, VGLL4, VIPR1, VPS37B, WDR11, WDR44, WFDC1, WSB1, WWOX, ZBTB16, ZBTB33, ZDHHC1, ZEB2, ZFP36L1, ZMIZ1, ZNF207, ZNF516, ZNF609

Column: Table4.XLSX-mm_SEGs_closeness_centrality-id
Caption: Click here for additional data file
Genes (406): ABCA4, ABHD2, ACSBG1, ACTB, ACTG1, ACTN4, ADCY9, ADIPOR2, ADNP2, AFF3, ALDOA, AMIGO2, AMN1, ANGEL1, ANKRD46, ANO1, ANP32A, AP3B1, ARF6, ARFGAP3, ARHGAP10, ARHGAP22, ARHGAP28, ARHGAP31, ARL4D, ARPP19, ARSB, ASB6, ASCC1, ASGR2, ATF4, ATF7IP, ATP10A, BABAM2, BCAR1, BCAT1, BCL2L1, BCL9L, BHLHE40, BIRC2, BMPR1B, BMPR2, BNC2, BNIP3, BOC, BRD2, BTBD16, BTG2, BZW1, CABLES1, CALM1, CAMK2G, CAMKK2, CAPZB, CAVIN1, CBFA2T3, CCDC102A, CCDC122, CD81, CDC42, CDC5L, CEBPA, CEBPB, CFL1, CHD2, CHD4, CHST11, CITED2, CLASP2, CLEC16A, CLIP1, CNDP2, CNN3, CNOT7, COG6, COPG2, CPE, CRADD, CREB3L2, CRIM1, CRISPLD2, CTNND1, CTPS1, CYP11A1, CYRIB, DAG1, DAPK3, DDX3X, DENND2B, DHRS3, DIS3L2, DNAJB13, DOCK4, DPF3, EAPP, ECE1, ELF2, ELL, ELOVL5, ELOVL6, EMG1, EPHX2, ERN1, ERRFI1, ESR2, ETNK2, ETV6, EXOC1, EYA2, EZR, FAM133B, FAM78A, FAT1, FBLN1, FBXO34, FBXO48, FDFT1, FDX1, FDXR, FERMT2, FGFR4, FIGNL1, FKBP5, FMNL2, FNDC3B, FOS, FOSL2, FOXL2, FOXP1, FRMD5, FSCN1, GAN, GAPDH, GATA4, GATA6, GCH1, GCSH, GJA1, GPAM, GPRC5B, GRAMD1B, GRB14, GREB1, GREB1L, GRHPR, H6PD, HEMK2, HEYL, HIF1A, HJURP, HK2, HMGA1, HNRNPL, HP1BP3, HS6ST1, HSD17B1, HSD3B1, HTRA1, ID3, IER2, IER3, IER5L, IGF1R, IHH, IL1R1, INHA, INHBA, INHBB, INTS3, IPPK, IRF2BP2, IRS1, ITGAV, ITM2B, ITPKB, ITSN1, JAK1, KAZALD1, KDM6B, KLC1, KLC2, KLF13, KRT80, KSR1, LAMA1, LAPTM4A, LGR4, LHCGR, LIMK2, LPIN2, LPP, LRP1, LRP5, LRRC41, LYSMD3, MAFK, MAP2K4, MAP3K5, MASP1, MAST4, MBNL2, MCL1, MCPH1, MCTS2, MDFIC, ME3, MED9, MEF2D, MGP, MICAL3, MIDN, MNT, MPPED2, MRAP, MRAS, MRPL33, MRPS27, MSI2, MTUS1, MYO10, MYO1B, N4BP2L1, NAB2, NADK, NAGLU, NAP1L5, NARS2, NCOA7, NEDD4, NEDD9, NEU3, NFE2L1, NFX1, NHP2, NR1D1, NR4A1, NR5A1, NR5A2, NT5M, NUCLEOLIN, NYX, OMP, OSBPL11, PALM2AKAP2, PAWR, PCBP1, PDE1A, PELI2, PER1, PIM3, PLD1, PLOD2, PLS3, PLXNA1, PNRC1, POLDIP3, POMT1, PPP1R12B, PPP1R15B, PREX1, PRKAR2B, PRKCD, PRLR, PRRC2B, PRSS35, PSAP, PSIP1, PTBP1, PTGES, PTMA, PTMS, PTOV1, PTP4A2, PTPN1, PTPRD, QTMAN, RAB3GAP1, RAI1, RALGAPA2, RARA, RASGEF1B, RASL10A, RDX, REEP3, REPIN1, RGS2, RHOBTB1, RIMS4, RNF19B, RREB1, RUNX1, SBNO2, SCAP, SCARA5, SCARB1, SCD5, SCGB3A1, SCP2, SCYL1, SEMA3G, SEMA4B, SEMA5A, SEMA7A, SERPINH1, SGMS1, SGPP2, SH3BP5, SHISAL2A, SIDT2, SIK1, SIK3, SIRAL2, SKI, SLC16A13, SLC23A2, SLC25A13, SLC25A30, SLC25A42, SLC6A6, SLC7A8, SLCO3A1, SMARCA2, SNX18, SOAT1, SOCS2, SOCS3, SORBS3, SOX5, SPARC, SPIN1, SPOCK2, SPPL3, SPSB1, SQSTM1, SRBD1, SRPK2, ST3GAL4, ST6GAL1, STXBP6, SULF2, SYNE2, SYNPO, TACC2, TADA3, TANC1, TBCA, TBL1XR1, TCEAL9, TEX14, TGIF1, THAP4, TMEM107, TMEM120B, TMEM164, TMEM39A, TMEM86A, TMTC2, TNIP1, TNPO1, TNRC18, TNS1, TOB1, TOMM20, TOX2, TPPP3, TPT1, TRIB2, TRIM41, TRIM8, TRIO, TRPV4, TSC22D1, TSHZ1, TTC27, TTC38, TUBA1A, TXNDC2, TXNIP, UBASH3B, UBC, UCHL5, USP3, USP48, UTF1, UTP15, VCAN, VMP1, WASF2, WDR59, WDR81, WSB2, YBX1, YPEL2, YWHAH, YWHAZ, ZBTB38, ZBTB40, ZBTB41, ZBTB7A, ZEB2, ZFAND5, ZFP36, ZFP36L1, ZFP41, ZFYVE26, ZMIZ1

Column: Table4.XLSX-hg_SEGs_closeness_centrality-id
Caption: Click here for additional data file
Genes (276): ACOX3, ADAMTS1, ADAMTS2, ADCY3, ADCY5, ADM, AHDC1, AHNAK, ALDH7A1, ALG8, ANGEL1, ANGPTL1, APOL6, ARHGEF10L, ARHGEF16, ARHGEF17, ARX, ASB6, ATOH8, B4GALT1, BAHCC1, BCL9L, BMF, BNC2, BNIP3L, BPGM, BRF2, CACNA1H, CACNB3, CAPN5, CAPZB, CCDC97, CD81, CDADC1, CDC25B, CDC42EP2, CDC42EP4, CDON, CEBPB, CEBPD, CHST3, CHSY1, CIC, CLXN, CMIP, COL16A1, COL18A1, COL1A1, COL4A2, COL6A1, COL6A2, COL6A3, CORO2B, CRAT, CREB3L1, CRISPLD2, CSDC2, CSRP1, CTBP2, CTDSP1, CTDSP2, DAB2IP, DDR2, DLK1, DSN1, ECE1, EDN2, EGFLAM, EHD2, ENG, EPAS1, EPHB2, EPHB3, EPHX1, ERGIC1, ERRFI1, ETV3, FANCC, FHL2, FHL3, FMNL3, FMOD, FOSL2, FOXL2, FXYD6, GATA4, GATA6, GDE1, GLI2, GLIS2, GLIS3, GNA12, GPC1, GPRC5C, GREB1, GSN, H6PD, HAAO, HAND2, HDAC5, HDAC7, HES1, HEXIM1, HIC1, HK2, HLF, HMG20B, HOOK2, HOXD8, HS1BP3, HSD11B2, HSPG2, HTRA3, IER5L, IFITM3, IGFBP4, ING2, INPP5A, INSR, IPPK, IRF2BP2, ISLR, ITPRIP, JAK3, JMJD4, KIAA0513, KIAA1671, KLF2, KLF4, KLF9, KLHDC8A, LDLR, LMNA, LRP1, LTBP2, LZTS2, MCFD2, MEF2D, MIDN, MKNK2, MKX, MLXIP, MMP14, MNT, MPND, MRGPRF, MRPL23, MRPL37, MRPS22, MTHFR, NAGLU, NAV1, NCOR2, NDST1, NECAB3, NFIC, NFIX, NHERF2, NIPAL2, NR1D1, NR2F2, NR4A1, NRG2, NRP2, OSR2, PAQR7, PARVA, PCYOX1L, PDGFRA, PDGFRB, PEG3, PHLDB1, PKDCC, PKNOX2, PLEC, PLXNA2, POFUT2, PPARA, PPP1CB, PPP1R14A, PPP2R1B, PRDM11, PRELP, PSMA6, PTGIS, PTMA, PWWP2B, QTMAN, R3HCC1, RAB3IL1, RARA, RASA2, RASL11B, RBP1, RFTN1, RGS10, RHOC, RPAP3, RPH3AL, RPL26L1, RPL27A, RSU1, RXRA, SAP30L, SCARB1, SCD5, SCUBE1, SEC14L1, SEMA3B, SERPINE1, SERPINF1, SERPINH1, SERTAD1, SH3PXD2A, SH3PXD2B, SHISA4, SIL1, SKI, SLC25A25, SLC38A10, SLC39A14, SLC6A6, SOCS3, SPARC, SPRYD3, SRC, SSBP3, SSBP4, ST3GAL1, ST3GAL4, STK11IP, STXBP1, SUN1, SYNPO, TAGLN, TARBP1, TBC1D16, TCF21, TEAD1, TEAD3, TEF, TGFBR3, THBS2, THRA, TIMP2, TK2, TMEM120A, TMOD1, TNRC18, TNS1, TNS3, TNS4, TNXB, TPCN1, TPD52L2, TRIOBP, TRMT1, TSC22D3, TSHZ1, VAC14, WDR81, WFS1, WIPF3, WT1, ZBTB16, ZBTB17, ZCCHC24, ZEB2, ZFP36, ZFP36L1, ZFP36L2, ZMIZ1, ZMYND8, ZNF22, ZNF385A, ZNF516

Column: Table4.XLSX-hub-TFs_Categories-Common_and_specific_hub_TFs_among_species
Caption: Click here for additional data file
Genes (17): AR, ARID5B, ATF4, BHLHE40, CEBPD, CREB3L2, CUX1, EMX2, FOS, FOXL2, FOXP1, KLF15, POU2F1, RFX2, RXRA, SNAI1, WT1

Column: Table4.XLSX-hub-TFs_Categories-Unnamed_1
Caption: Click here for additional data file
Genes (14): AR, CEBPD, CREB3L2, CUX1, FOXL2, FOXP1, GLIS1, KLF15, MYC, NR5A2, PPARA, REL, RUNX2, RXRA

Column: Table4.XLSX-hub-TFs_Categories-Unnamed_2
Caption: Click here for additional data file
Genes (28): ASCC1, ATF4, BHLHE40, CDC5L, CREB3L2, ELF2, ESR2, ETV6, FOS, FOSL2, FOXL2, FOXP1, HIF1A, HMGA1, KLF13, MAFK, MEF2D, MNT, NFE2L1, NR4A1, RARA, RREB1, RUNX1, SOAT1, SOX5, TGIF1, YBX1, ZBTB7A

Column: Table4.XLSX-hub-TFs_Categories-Unnamed_3
Caption: Click here for additional data file
Genes (24): ARX, CREB3L1, ETV3, FOSL2, FOXL2, GLI2, HES1, HIC1, HLF, HOXD8, KLF4, MEF2D, MNT, NFIX, NR2F2, NR4A1, OSR2, PKNOX2, PPARA, TCF21, TEF, THRA, WT1, ZBTB16
